Paper: PMC6384945
Gene lists read by software from the paper's tables and supplementary files (Rummagene). Names were converted to human gene symbols, whatever the organism studied; row order is not kept.

Column: molecules-24-00398.nxml--Acronym
Caption: COD (gCOD L−1 or gCOD L−1 d−1) according to the conversion constants given in **Table A1**  Conversion constants used to convert reported values to corresponding COD contentCH4CO2H2C1C2C3C4C5C6C7C8C9LactEtOHGlucGlycSuc
Genes (10): C4B FUT1 C6 C4A C9 C7 C3 C2 AQP1 C5
